Paper: PMC11674807
Source: Rummagene, which extracts columns of genes from supplementary tables. Genes are given as human symbols even where the study used another organism, and not in the table's order.

Column: cells-13-02048.nxml-Table_2-Gene_ID
Genes (25): ABI3BP, ASPN, BGN, CCDC80, CILP, CILP2, COL12A1, COL1A1, COL1A2, COL5A2, COMP, FMOD, FRZB, HAPLN1, MAMDC2, MYL7, MYOZ1, NPPA, OGN, PCOLCE2, PLA2G2A, PLIN1, POSTN, PRELP, VCAN

Column: cells-13-02048.nxml-Table_3-Gene_ID
Genes (25): ACSS1, ANKRD2, ATP5MJ, BNIP3, C4orf54, CA4, CD300LG, FHL2, IDH2, MICOS10, MIMS1, MLYCD, MT-ATP6, MT-CO1, MT-ND2, MT-ND5, MYL1, MYL3, PDE1C, PROB1, SDHC, SDHD, SLC25A4, SLC2A4, TUBA8

Column: cells-13-02048.nxml-Table_4-Gene_ID
Genes (20): ABRAXAS2, AEBP1, CFH, COL14A1, COMP, DCTN4, FBLN1, FMOD, GSN, LTBP2, MMP2, NCEH1, PLA2G2A, PPP6C, PRELP, PRKAR2A, S100A6, SCN5A, SERPINF1, USP10
